Paper: PMC10086012
Source: Rummagene, which extracts columns of genes from supplementary tables. Genes are given as human symbols even where the study used another organism, and not in the table's order.

Column: 41598_2023_Article_31380.nxml--Key_target
Caption: the process P2 was primarily composed of 88 SMILES strings of active compounds and 12**4**  Top 30 drug-target pairs obtained by the P3 processKITRETMAP3K8SYKFGGFLT1FLT3
Genes (5): HSP90AB1, IDH1, JAK2, PTEN, SYK

Column: 41598_2023_Article_31380.nxml--Key_target_1
Caption: the process P2 was primarily composed of 88 SMILES strings of active compounds and 12**4**  Top 30 drug-target pairs obtained by the P3 processKITRETMAP3K8SYKFGGFLT1FLT3
Genes (7): FGG, FLT1, FLT3, KIT, MAP3K8, RET, SYK
